Paper: PMC12890451
Gene lists read by software from the paper's tables and supplementary files (Rummagene). Names were converted to human gene symbols, whatever the organism studied; row order is not kept.

Column: main.nxml-Table_1-Gene
Genes (10): NR1H4, LSR, SEMA7A, VPS33B, ABCC12, ATP8B1, ABCB11, USP53, VIPAS39, TJP2

Column: main.nxml-Table_1-Protein
Genes (8): TJP2, USP53, ATP8B1, ABCB11, LSR, ABCC12, VIPAS39, NR1H4

Column: main.nxml-Table_2-Gene
Genes (9): KIF12, PSKH1, PLEC, ZFYVE19, DCDC2, ABCB4, NOTCH2, JAG1, CLDN1
